Paper: PMC7859645 (part 2 of 2)
Source: Rummagene, which extracts columns of genes from supplementary tables. Genes are given as human symbols even where the study used another organism, and not in the table's order.

Column: Data_Sheet_1.xlsx-Table_S2-Symbol
Caption: List statistically significant genes according to quasi-likelihood F-test for the CRPC  Click here for additional data file
Genes (1436): GRWD1, UBE2W, PLK5, GLS, EPHB1, GPRC5B, ALDOB, CWC25, DPY30, ANKRD13B, SMIM18, GRIN2B, APC, SLC67A2, VGLL3, GNB1L, UPF1, TGFB2, JAKMIP2, SS18L1, RFX3, SCN5A, ACE, TBX15, EIF1AY, DSTN, P4HA1, MAX, MOGAT2, POLR3H, SV2B, PGR, PAM, CNOT6L, CSRP2, CCNI, CD99L2, MAML2, PID1, FAM53A, SEC22C, GET1, SNX30, SNX3, GXYLT2, IL13RA1, ETS2, HPD, HLA-E, SKP2, PPP1R3C, DDX49, NUCLEOLIN, RNFT1, ADH6, MYC, PRELID3A, SCARB2, FBXO33, CWF19L2, ENTREP3, MMP14, HOMER2, ZBTB45, COL12A1, TMEM181, SEMA5B, ITIH2, TMEM50A, CALM2, ATP8B3, CES3, BCHE, VCF1, GHITM, PRKAR1A, CLU, GFRA1, PKD1L3, ARHGAP12, PPP2CA, SCG3, TSTD2, NXPE3, PRSS35, COMMD8, HPX, CD38, ERP27, TMTC4, COL1A1, ABCA5, CSAD, CCZ1B, NBEA, SYT9, SRSF9, NTN4, WNK4, KLKB1, H3-3B, MAPRE2, INSC, CALB1, STARD10, CRHBP, SLC66A3, PGK1, PP2D1, MRPL53, TMEM38B, GTF2A2, ADAM32, IHO1, CD200, HPSE, TAP1, MAGED2, DLL3, PDE4A, MATCAP2, OSTC, COXFA4L2, BCL2L14, IFNGR2, PAQR3, BAIAP2L1, ACHE, MYL12B, SIAH1, CERS5, MTHFS, PMAIP1, CDC23, IRF1, ISG20, TTLL12, MUC3A, PCDHGB6, MS4A8, DCDC2, PCBP2, DCPH1, ST3GAL5, CYP27B1, ITFG1, PAM16, ERO1A, PSMC6, C3orf70, FRMD4A, PPARGC1A, PTPRE, SKIDA1, SFXN1, CAMK1D, WDFY1, TENM3, P2RX5, CPD, SELENOT, MBIP, DYRK3, PTGR1, WIF1, FLNA, CYP2E1, LMTK2, ALB, SF3A2, DFFA, ERVH48-1, ANGPT2, SHBG, HCFC2, KCTD4, UNC5CL, NDFIP1, USP1, RSPO3, MXRA8, GNAO1, CCL22, PRKCA, ARVCF, CLPB, CEP128, ART4, HSPB1, FAT3, C1orf210, LRRC8C, EIF4E3, SHROOM2, CGRRF1, FGD6, LIMK2, KLHDC2, DRC2, AOX1, CAMK2B, SLC28A2, COL1A2, PCDHGA7, MMGT1, LDB3, INAFM2, WASL, CREG2, FAM76A, PCGF5, FAABTP, BZW1, TRIM28, CHLSN, CD101, MAT2B, FNDC1, HMGCS1, NCOR1, EMB, NIPA2, ZNF8, UBE2B, CYP3A5, CD302, ZDHHC2, C3orf62, THBS2, MAB21L1, MGA, HOOK1, ATP2C2, FRZB, PUS7L, FNDC5, POR, SNX13, SAFB2, STBD1, PPP4R3B, DUSP2, MIA2, PHF10, LAMC3, GRIA3, TSHZ2, GPRIN3, NOLC1, RPS4X, DCUN1D4, ARPC5, ERICH6, SPRYD3, PINX1, ZNF362, TM9SF3, ORMDL1, EFCAB14, ARRDC2, DNAJC12, ZNF320, RCHY1, ZNF266, CASD1, MMP11, LGR4, TARS2, KAZALD1, GLB1, GPAT3, KIF2A, ADGRL3, ZNF215, ABLIM2, HEXA, SUSD2, SOD2, FXYD3, BMP4, RFK, NDUFB5, PHTF2, CD63, LPIN2, UBLCP1, SIM2, BTC, STARD4, EVI5, SLC39A8, TCEA1, H3C11, HABP2, GAS2L1, MUC13, RNF2, CHGA, NAAA, CCDC106, SLC10A1, PGRMC2, SHH, HPGDS, PDK4, MTSS1, RNF145, SEMA6B, OAZ1, HSPA6, YDJC, EXOC5, ACTR1B, FBXW7, HOXB2, FBXO10, VEGFA, PIEZO2, VPS35, YPEL5, YJEFN3, PLAAT3, STX16, DNAH5, ARHGEF7, SLAIN1, BACE2, MPST, GPHN, CCDC71L, SUGT1, ANK2, PDIK1L, CLDN4, INCENP, SLC30A1, PTBP3, CLOCK, TGDS, TPCN1, TAF15, PHTF1, NXF1, CRLF1, CBFA2T3, MT1F, DNER, LMBRD1, DHRS9, PRG4, ITPRID2, ENTR1, OGFOD3, ZGLP1, SLC16A7, ZNF784, GDF15, PCDHGC5, ARL8B, H1-0, SORBS1, DACH1, CCND1, ZDHHC21, FRMD3, H3C1, LMF1, GPR171, JAZF1, TEX14, SF3A1, ARFGAP1, U2AF2, STARD8, MIER3, NAA40, NFATC4, HEPACAM2, PCSK1, LPCAT1, RALBP1, SP7, HAUS3, SLC5A3, NEU3, GRAMD1A, VAPB, CENPV, SERPINA1, SLC7A2, SLC35F5, SAC3D1, ANKHD1-EIF4EBP3, ZNF580, SMARCC1, MTCP1, COQ10B, SLC36A4, ENPP4, ACSM5, ZNF26, XPO1, FAM171B, GAS2, ERVK3-1, HNRNPA0, ZC3H4, SERPIND1, PRPF19, GSTZ1, RBM25, MALL, KIF5B, ITM2A, ICAM2, SLC7A1, SYCP2, GSTM1, SELENBP1, TCF12, ODF2, CYP4F8, MYO7A, C22orf39, BHLHA15, FAM110C, IL10RB, ZNF610, ACACA, RNASE4, CYREN, H3C3, PRKD3, PSD, IL12RB2, UBE2D2, ST6GAL1, ZNF530, SOSTDC1, OLR1, MAFB, VCAN, SERPING1, KCNE4, UMAD1, CCDC28A, MFSD6, PLSCR1, TMEM263, LRRC8B, PGGT1B, HECA, RASSF6, MIP, LSM2, SLC25A45, KCNJ9, SUCLA2, SSBP2, MOB3C, MFAP2, PTP4A1, USH2A, ZDHHC8, HSD17B11, ARL6, PSMA2, RASGEF1A, ZNF70, IFI27L2, PLS3, ABHD13, ADAMTS2, SCO1, CYSTM1, ZNF485, FERMT1, STRA6, TMEM50B, B2M, COL13A1, KBTBD11, EPN1, HSPA1B, CD247, ATP6V0B, CPB2, INAFM1, SLITRK6, C6orf52, C5, SMARCA4, SLC9A5, BCAT2, COPS8, KDM4B, MOV10, EYA4, ABCA13, TWNK, NPTN, AMIGO2, SEC22B, MEGF9, LGR6, SH3GLB1, SEC24A, FAM174B, RNF139, GNL2, CLIC4, PTGES3, HPR, PCGF1, MRE11, HEXB, SRD5A1, APOL4, SCGB2B2, PFDN1, FFAR2, RBP1, MFSD8, KCNJ3, KIAA0930, PDZK1IP1, PER2, IFI27L1, RYR2, ZNF587, VAMP5, FUZ, RAP1GDS1, SARDH, NGF, MREG, B3GAT1, DTX1, DNAJC11, PAIP2, TMEM170A, HPRT1, SLC8A3, POGLUT2, RYR3, SIRPA, PRR13, SLC22A1, HK2, UBXN10, TMTC2, EDNRB, UBE2V2, CDKN2B, HIGD1A, OSBPL2, APOL6, MSMO1, RUNX1T1, PCDHGA6, ABCC2, IFNGR1, SGCB, NKD1, PHOSPHO1, IL6ST, PCDH19, CMTM6, SGK2, KCTD16, LAMA1, SKAP1, SLC18A2, TGM4, PCDH18, PALD1, CREG1, INSM1, LRRIQ1, GBP2, EYA1, LPCAT4, ARPP19, ZNF165, GSTP1, EIF4A1, CYP3A4, SLC39A14, CMPK2, KPNA3, EFHC2, DYRK2, SKAP2, ZFP28, DYNC2LI1, GRAMD2B, NRIP1, SFT2D2, NPC1L1, TMEM158, NAV2, TTLL11, DEFB132, ENTPD5, ZCCHC10, STOM, SCGN, GPR153, TEX9, MASP2, MET, DMXL1, ATP6V1C2, VTN, DIPK1B, SPRY2, PSENEN, NCKAP1, LYSMD3, PLK2, B3GALT5, SMCR8, DMP1, KLHL41, ANKHD1, PPP1R10, DRAM1, CNIH1, CYLD, ANGPTL3, CORO1C, CDADC1, IBSP, UBA6, JAM3, ASXL3, HDAC5, FSCN1, TBX2, CYP4X1, ZNF572, LGALS3BP, NELFCD, ZNF552, FN1, SUCO, PCNP, MTMR7, PHEX, MT1G, TEAD1, SMAP1, SCAND3, NLRC5, GINM1, VSNL1, JKAMP, CDH2, RCN1, ABCC5, ALK, MZT1, ZNF850, HLA-B, SLFNL1, PTH1R, SCN1B, GCLC, LDHD, AK6, GIN1, HSPBAP1, CLIC5, HNRNPUL2, PLAT, SHC3, BCAS4, IMPG2, KIAA1549L, BHMT2, GLCCI1, TAF7, PRRT1, ARG1, F11R, CUL2, GBE1, LSR, SH3GL2, SLC9D1, HOXA5, CGREF1, CSTF1, HAL, IGLL5, TP63, CXCL10, TEX30, MARCHF2, PIGK, PAPSS2, CACNB1, TRMT9B, CCDC112, PIGU, MTHFD1L, GPLD1, RCOR2, DDX10, ADARB2, POTEM, COL5A1, IPMK, ID2, TXNDC9, ALDH1L2, VIM, TFDP1, UTP14A, TCN2, ROCK2, NIPSNAP3A, ARMH4, GABRR2, RCN3, PPARG, HERC5, NCOA5, REG4, TTLL5, ZNF616, SIX1, HPN, GMFB, RTL5, HIPK3, ZDBF2, COL4A4, DORIP1, CISD2, COL5A2, PI15, ITGAV, PSMB9, FAM3D, ZNF175, CMC1, TRIB2, SVIL, ARL4C, MRC2, ALOX15B, SOWAHA, NEBL, HSPA1A, ASPSCR1, SEPTIN7, TLL1, NOX1, IGF2BP3, ARFIP1, PGC, FZD10, PSMA5, CXXC4, CALD1, CSNK1G3, KCNJ14, ZNF883, PPIL3, LYNX1, YLPM1, IRGQ, IFITM10, ABHD3, FAT1, RUVBL1, RNF14, SH3RF3, SOAT1, SCOC, GRB10, MAN1A1, ATRNL1, COL22A1, GLI3, KLK1, TTC9C, PSMA6, RGS4, EDRF1, PYCARD, SMAD5, ITGB1BP1, AACS, MB21D2, BCL10, CETP, ADCY10, GARIN5A, PPIC, EMG1, IGF2, PIGF, SRRT, SNRNP27, MDC1, GCDH, SMYD3, ECH1, CDC50A, ADAT2, DEDD2, HES6, MARCHF6, TTC39B, NFU1, GADD45B, SNAPIN, NDRG2, ITIH6, C12orf75, FUT2, CAPZA1, MORC3, AXL, CLDN3, GFPT1, PAQR4, CDH11, KRR1, OPHN1, TECPR1, NFYB, ZNRF1, ARMC6, CMIP, COL6A6, RPS19BP1, SEPTIN10, ALDOA, APOF, RCAN2, C7orf25, CKAP2, LEAP2, UXS1, CLN6, PTGER3, PCDHGA10, ODF2L, RHEB, FOXJ3, GXYLT1, HHEX, CGGBP1, ARB2A, LGALS4, ABRACL, CYB561A3, ATP8B4, RAB2A, ZNF85, DPF1, TUBB2B, DNAJB9, COPZ2, SLC3A1, NSRP1, FGFR1, MAPK9, INPP1, NT5C3A, H2AC8, MRGBP, SULT1B1, E2F7, GPR37L1, SLC45A3, KCNK17, ENPP5, PCDHGB4, PCDHGA4, CD6, CCSER2, DIABLO, PKHD1L1, ZBED8, TNFAIP3, TOP3A, FCGR2C, KIF17, KLHDC10, BNIP3L, TTR, AMBP, SVEP1, NAB1, IER5L, UBE2F, CFI, GPER1, KCNA3, KCTD15, HPCAL1, VNN1, ATL1, MYO15A, HOXB5, LRRIQ4, SEPTIN11, CUBN, DSCAM, CFH, RUVBL2, PCDHGA9, SUMO1, ERVW-1, ASS1, SPMIP3, ZFAND2A, NOP14, ARL5B, TMEM108, BRI3BP, VAPA, CBFB, PIF1, MPP1, HELB, MTHFD1, SLC13A5, SPDYE21, ZC3H7B, VARS1, CDO1, NUDT17, UGP2, PCDHGB7, C3, POLD1, CNOT7, FHL2, INMT, ATP12A, LRRC31, CLN5, NXPH3, DENND4C, ID1, CORO6, GBP1, HDGF, BST2, SLC9A3, EPB41L5, UMODL1, BCAS2, MRPL1, CNIH3, WDR43, ZNF256, RASA1, SUMO2, SLC6A4, RAB22A, SNX14, PARM1, PABPC4, TTC3, GBP4, GEM, MRNIP, FAM13A, ILKAP, LRIF1, APOD, PPP6C, MAOB, PHYHIPL, CDH10, TFR2, SAMM50, RND3, THOC5, ERAP1, NAT1, UQCC5, A1CF, H1-10, USE1, NPTX1, BMP5, LHFPL2, GNAS, DAZAP2, PTCH1, CCDC142, TXNDC15, TENT5A, C1D, SYNC, UHMK1, SNRPG, SLC17A4, FBXO2, TCF7L1, TBPL1, LPGAT1, OSR1, ECM1, CRYZL1, PCDHGA8, MAST4, KDELR2, WNT8B, LNX1, SLC26A7, PLCL2, MAPK7, GNPDA2, FGF14, STAT1, SOX11, TRIP10, GRIK1, NCAM1, CUL3, ANXA4, LYVE1, NOSTRIN, SPRYD7, TMEM141, CACNA1H, MICALL2, ING1, PIK3CA, GRHL3, SMC1A, ALG6, AHRR, TM7SF2, ASL, ERICH1, YWHAQ, F2, PCDHB14, SLC10A3, RBM27, TMEM70, EML2, OSBPL8, CCDC158, ZDHHC17, SVIP, RAP1B, IL1A, C1orf226, TMED6, E2F6, PAX1, CUEDC1, SUB1, CXXC5, DNAJB1, CNPY2, PBX1, MTX3, MEN1, NT5DC2, CP, CERCAM, PTPRZ1, PHLPP2, PRSS12, STPG2, CENPF, PTRH2, ANKMY2, SPINK5, NSG1, ACTR3, KLB, TSLIG2, ZSCAN12, PHACTR3, LAMTOR3, CIB2, B3GNT3, MORN2, SLC22A16, MAPKAPK2, CACYBP, CCDC15, NUP54, PSMD10, DNPEP, FCHO2, PICK1, MTX1, PURA, PKD2L2, TMPRSS4, COL25A1, NECAB1, ETAA1, DNAH11, TMEM255B, TMEM59, LSM6, COPZ1, ETNK1, IFT25, CCN4, ARTN, ZCWPW2, CEACAM1, RHOB, PLS1, PRKX, BORA, DGAT2, AGT, ZNF217, CCNG1, DRAM2, CCDC78, ODR4, METTL5, B3GNT2, CHSY3, ABLIM1, TMEM65, RSBN1L, DAXX, SSR1, PON2, ZNF682, UTS2B, TBC1D9B, RAD54B, IVD, ARRDC3, ZFYVE26, SLC6A1, COL11A2, UBASH3B, TRAF5, PGAP4, IBA57, NIPSNAP3B, BCL11B, CDC42SE2, BET1, TMED1, PSD3, NFAT5, NDUFS4, GABARAP, ADGRF5, ERBIN, CDYL, ITGA10, GLB1L, NR2F1, TIGD2, C15orf61, CFL2, GIMAP6, ANKUB1, CMSS1, CCNE2, DLEU7, PIN4, AGPAT2, CLIC2, CDKAL1, RASSF10, PLP1, DSC3, MCF2L, RHOBTB1, ARMC3, UPK1A, NCS1, RBP4, EIF4E, CXCL2, SMCO3, MYORG, LAPTM4A, GPATCH4, RPE, STARD3NL, SCG2, HGF, SLC40A1, NALF2, VAC14, H2AZ1, ZFP14, COCH, ZPR1, CETN3, FOXO4, LYSMD2, PLXNC1, BAG3, ANXA9, C2, GAS6, TMBIM4, AP3S1, NRXN3, UBE2D3, SIRAL2, LAMB3, DUSP1, SLC10A5, ADAM23, TMCO1, ZUP1, VBP1, TF, PCDHGA3, RAB26, MCOLN3, YY1AP1, MLLT6, TBC1D3L, GLYCTK, APLP1, YIPF6, CCDC86, SNCAIP, DIMT1, PFDN4, CCL4, ZNF579, HGD, MEAF6, PRR12, THUMPD3, CHD4, OTULIN, PDCD11, IL1RN, NEGR1, XKR9, FGFR2, FSD1L, BLOC1S1, CDC37L1, ZNF280B, FMO5, CHRNA3, NEURL3, SLC2A13, USP12, GSTK1, LONRF3, HAPSTR1, WARS1, DCK, TMEM74B, OBI1, FTSJ3, FABP5, PON1, PCDHGB5, TFF3, BCKDHA, CNEP1R1, RSL24D1, COPS4, KIFC1, HELQ, LDLRAD2, POTEC, RGS16, MIER1, SLC35D1, CAPN10, IFITM5, CHMP3, PSMB4, KIAA1586, RASD2, P4HA2, LY75, ANG, AKAP1, STK32C, HIBADH, ZNF586, AGFG1, CXADR, RUNX2, ACADVL, EPCAM, ADH1B, DDX19B, SLC38A2, BMP7, QPRT, TPST1, IFNAR1, EPHA5, YES1, PWWP2A, TMEM176A, TIMP4, FKBP10, ERCC6, PEX26, PIPOX, SCAMP1, CKB, C5orf15, NOL4, PI4K2B, VARS2, CEACAM6, FRK, CMTR2, SECISBP2L, UNC50, KNG1, CMPK1, PCED1B, PLEKHG7, SMUG1, ACVR2A, TGOLN2, TGFBR3, ZNF547, APOBEC3B, ST6GALNAC1, APOM, IBTK, ROBO2, HMGN1, RTF2, GPR180, SLC44A1, L3MBTL4, VIL1, AKR7A3, NOP56, PTPRO, PPA2, MDH1, CTNNA3, ASCC2, PER1, JADE2, CTSS, TAF1B, TMEM61, ZNF587B, ACAA1, UBTD2, PLA2G4C, NKD2, ADAM17, ADGRF1, LRP1B, MYO19, PSMA7, AP4E1, PNKD, RALGPS2, RNASEH2B, TNFAIP2, EPB41L4B, ARMC12, ATP1A3, LGI2, RAB40B, PHLPP1, PRTG, NF2, TMEM182, TMED7, DMGDH, CCDC141, RAB12, ZSCAN22, ATPAF1, RCBTB1, HPSE2, CHAF1A, GATM, AGAP2, RAB3C, NEK9, EIF3A, DPM1, GCNT4, CYSLTR1, KIF18B, KIF6, SPRED2, ZBED5, PCDHGB3, RCC2, AQP4, CXCL9, SNX10, PFAS, PTPRJ, CD59, COL2A1, STRN3, CFAP52, ARHGAP5, ADCY1, KLK15, SNRPA, GALNT5, RGS5, PRTFDC1, NUS1, NTRK3, CYP2C8, RAB9B, PRICKLE2, CCDC183, SERTAD1, ADGRG2, EPC2, CHRAC1, KNSTRN, CPAP, RASL10B, MOB1A
